Paper: PMC12280027
Source: Rummagene, which extracts columns of genes from supplementary tables. Genes are given as human symbols even where the study used another organism, and not in the table's order.

Column: 41467_2025_61852_MOESM1_ESM.pdf-0-Gene_name
Genes (18): ABHD4, AP5S1, ATAD3B, B4GALT4, C2CD5, CDK5, CKB, CTSZ, DTNB, DYSF, FAM120B, FUCA1, KIDINS220, LAMA4, MCAM, SZT2, TUBA8, UCKL1
